Paper: PMC12443999
Source: Rummagene, which extracts columns of genes from supplementary tables. Genes are given as human symbols even where the study used another organism, and not in the table's order.

Column: 41392_2025_2411_MOESM1_ESM.docx-1-Genes
Genes (29): CDYL, HDAC11, KMT5B, MBD3, MBD4, MECP2, MTA1, MTA2, NAB2, NSD1, PBRM1, PCGF1, PCGF2, PCGF3, PCGF5, PCGF6, PHC1, PHF1, PHF13, PHF2, PHF21A, PHF21B, PHF5A, PHF6, PHF7, RING1, SMARCA4, SPEN, WDR11

Column: 41392_2025_2411_MOESM1_ESM.docx-2-Genes
Genes (84): AKT1, ATM, AURKB, BAZ1B, BAZ2A, BMI1, BPTF, BRD1, BRD2, BRD3, BRD4, BRD7, BRPF1, BRPF3, CARM1, CBX1, CBX4, CBX6, CBX8, CCND1, CDKN2A, CDYL, CDYL2, CHD4, CHD6, CITED2, CREG1, CTBP1, CTBP2, DNMT1, DNMT3A, DOT1L, E2F1, EED, EGR1, EZH2, GADD45A, GLB1, HDAC1, HDAC10, HDAC7, HRAS, IGFBP7, ING1, ING2, ING5, INO80, KAT2A, KAT8, KDM5C, KMT2E, MBD1, MBD2, MBD3, MBD4, MTA2, NAA10, NAB2, NEK6, NSD1, PBRM1, PCGF2, PCGF3, PCGF6, PHC2, PHF1, PHF2, PHF21B, PIK3CA, PRMT1, PRMT8, PTEN, RING1, RPS6KA3, SETD1B, SMARCA4, SMYD3, SOD1, SPEN, SUV39H1, TBX3, TP53BP1, UBE2B, USP16

Column: 41392_2025_2411_MOESM1_ESM.docx-6-Gene
Genes (7): GAPDH, HES1, MYC, NQO1, PRDX4, SPP1, TXNRD1
